Source: Rummagene, which extracts columns of genes from supplementary tables. Genes are given as human symbols even where the study used another organism, and not in the table's order.

Genes (26): SYNGR2, COL4A1, ZNF217, RCC2, EIF4EBP2, IGF1R, NDRG1, DNMT1, SMAD2, THBS1, VEGFA, RHOB, CCND1, GNAS, NPM1, ARL6IP1, CDK6, RGS2, NOTCH2, HNRNPK, RPS23, COL5A2, TRPS1, SERPINH1, MUC1, MYH9
Column: peerj-09-11121-s004.xlsx-mirtarbase_tumor_specific_genes-ensembl_gene_id; peerj-09-11121-s004.xlsx-mirtarbase_tumor_specific_genes-hgnc_symbol
Caption: of GO terms and KEGG pathways enriched by tumor-only perturbing genes is presented in **Table S8**  Functional annotations of tumor-specific perturbing genes.Functional annotations of genes that were found to be highly perturbing in tumor tissues only. The networks of breast cancer samples were constructed through miRTaRBase database  Click here for additional data file

Genes (126): YWHAZ, NDRG1, RMND5A, MTDH, APP, IGF1R, BCL2L11, SYNGR2, BSG, CCDC8, SRSF1, TFPI, PAFAH1B1, COL4A1, EEF1A1, RPS19, SERBP1, CRK, MUC1, DUSP1, RPL24, ORAI2, VEGFA, SETD7, MKNK2, KLF6, YWHAB, XIAP, HSPA1B, IGFBP5, LAMC1, EIF4G2, FASN, PKM, GRB2, ACLY, EIF4EBP2, ZEB1, MYH9, RORA, ERBB3, ZNF217, CREB1, SCD, CCND1, POLR2A, HNRNPU, PAICS, KLF4, ESR1, ARID5B, SERPINH1, NPM1, TRIM2, COL5A2, TMEM109, MYO6, COL1A1, HMGN2, ERBB2, RGS2, SLC7A5, CHD9, TMED4, CDKN1A, PHAX, NTRK2, BTF3, DDHD2, GATA3, MYC, FKBP5, KCTD12, DNMT1, SP1, ITGB1, NUFIP2, RPS27, CCNG1, MMP2, CCN2, EEF2, GLUL, PPARA, PSMD11, NR3C1, FBXO31, STAT3, ZFP36L1, GNAS, SPTBN1, FEM1B, RPS23, LRRC59, APLP2, NUCB1, RBM39, RCC2, HSPA8, NF1, PIK3R1, SLC48A1, MMP14, SREBF1, TMEM127, AP3M1, CRY2, AKT1, FOXP1, SPARC, TACC1, PTEN, HNRNPK, TUBA1B, NOTCH2, RHOB, NAP1L1, SMAD2, ID4, CDK6, PPP1R15B, ARL6IP1, NR2C2, THBS1, TRPS1, RAB5B
Column: peerj-09-11121-s003.xlsx-mirtarbase_overall_genes-ensembl_gene_id; peerj-09-11121-s003.xlsx-mirtarbase_overall_genes-hgnc_symbol
Caption: 1.54e−05. The full list of enriched GO terms and KEGG pathways is presented in **Table S7**  Functional annotations of perturbing genes in overall (i.e., Tumor and Normal tissues).Functional annotations of genes that were found to be highly perturbing in Real networks of breast cancer data sets. miRNA:gene pairs were downloaded from miRTarBase database  Click here for additional data file

Genes (401): TIMM10, NIPBL, BHLHE40, MAP4, MAP1B, AP2B1, STRN3, DPYD, NFIA, DNAH6, SHISA5, TBC1D20, CLTC, RPL15, CCNB2, GLI3, SLC25A5, GORASP2, NCOR1, RNF157, STXBP4, NR4A2, ZCCHC4, RPN2, FEM1B, FZD5, DST, GIT2, ATP1B1, TRIM41, SETX, ABCB1, ZFHX4, IDH1, TRIM24, PPIA, CPEB4, REEP3, LARP1, MTHFS, HGD, ZNF484, ZNRF2, SRRM2, ELF1, ZNF626, HSPA8, POMGNT1, ZBTB20, SALL2, CLASP2, EPRS1, SET, PALLD, FBXO11, LARP4, TTC3, FMNL2, NUP205, ADAMTS1, PXN, LATS2, LYST, GPC3, NF1, SERPING1, ZNF770, SRCAP, ZDHHC17, MRTFB, SEC23A, FER, FAF2, ZNF254, SKIC3, MYO9A, UHMK1, EHMT1, RPS3, ACSL3, SPRY1, DKK3, H2AC6, RPL9, NME4, KPNA2, EPS8, SF3A1, FRS2, ARSB, CCDC50, GABARAPL1, SLC19A2, ZBTB7A, TUT7, ANO6, ARAP1, AIG1, SPTAN1, NACC2, ADRM1, FOXJ3, ARRDC3, ROCK1, PANK2, ACVR2A, GUCY2C, TBC1D9, RTN4, PCBP1, KANK1, ITSN1, TRRAP, TCF12, CPEB3, RAPGEF6, CALD1, PRKAA2, BAMBI, ZNF445, NECTIN2, PBXIP1, WDR26, PTTG1, SLAIN2, TNPO1, ERO1B, RAB5B, CD46, RPL3, THOC5, ABHD2, SLC22A23, RBL2, C5orf24, PTGES2, ZNF629, EEF2, RNF11, ATXN1, MAN1A1, TUBG1, DDX18, PRKD1, SH3D19, TJP1, IBTK, TNRC6B, WASF1, ZEB1, HMGA1, ITM2B, CREB3L2, DDX47, IGF2, ACAA1, RAB18, AGFG2, PANK3, RAB1B, PKP4, STXBP1, RAB5C, ZFP36L2, TGFBR2, PLPP3, GMCL1, SNCAIP, NCOA2, ETNK1, AHNAK, MED1, ZNRF3, GTF3C1, SH3PXD2A, IGSF1, RPS6KA3, ARHGAP5, SMAD3, ACSL4, CALCOCO2, MDM2, ZBTB4, MYCBP2, PPP1R15B, LIFR, MTREX, CTR9, TNKS2, YIPF5, FAM120A, RPS9, F2R, TAOK2, BHMT2, ADD1, TNRC6A, FNDC3B, LENG8, PNMA2, ARFGEF1, SEMA6A, MACROH2A1, RPLP0, ATP2B1, CLCN3, USP9X, SMC5, RYBP, USP34, CCT3, MYO6, RASAL2, TNS3, ZNFX1, MATR3, E2F7, CAB39L, GBF1, SLC40A1, PLEKHA5, CD2AP, ASPH, SESN3, ARF3, TSC22D1, GLUL, APOB, ACLY, BTG2, ZCCHC7, FN1, ATXN7, STOM, KLB, CDC42BPA, MFN2, UBAP2L, SCN1B, ZNF652, ZNF138, FOXA1, CCNF, CAMK2D, HTT, TMBIM6, AP3S2, SH3BP4, JAZF1, FASN, DTNA, PC, PHLDB2, MAST4, ZFYVE26, GPBP1, MTR, ZNF703, SNAP23, SPRY4, PTEN, GOLGA4, IMMP2L, PPP6C, ACVR1B, GRINA, CCNG2, SMARCC1, UTRN, TRO, ARHGAP21, RASA1, PSD3, GSPT1, ALB, SEL1L, PTGFRN, MBTPS1, H1-0, ARL1, SPAG5, ACSL1, ZNF680, NFAT5, SF3B3, ARID4B, ASH1L, COL5A2, PRPF8, THRB, CCNG1, MBNL1, HSP90AA1, PROX1, TUBE1, STXBP5, EIF4G3, BAZ2A, ELP3, ZC3H7B, RPS15, CCND2, WFS1, NUFIP2, ISCU, SPTBN1, HUWE1, FAM13A, DNMBP, BAZ2B, CITED2, HNRNPU, LBR, OSBPL8, DICER1, AURKB, SH3RF2, MYL6, IFT54, ONECUT2, FNDC3A, VCL, OSBPL3, MKI67, EEF1A1, EDEM1, USP3, S100A10, RORA, HERC1, DUSP5, RBPMS, SCD, TOX3, IPO7, PPP2R2A, SEC24C, MAN2A1, PDE4D, MTMR4, TTC28, WNK1, NFATC3, GCN1, FLNB, MEF2A, SLC38A2, UFSP2, EPHA4, RPS10, CBX6, ZBTB40, AMBP, KLHL13, SCAPER, RRM2, RAPH1, PAFAH1B1, HOXA3, FNIP1, FBXL3, EXO1, TF, NPTN, TAF9B, SOX5, AFDN, ZFHX3, ACIN1, TCF4, TUBA1B, YWHAE, CDKN2A, TRIO, TEAD1, SHTN1, PIK3R1, DAAM1, DLC1, SHPRH, ELOVL5, MACF1, LSM14B, HP1BP3, USP8, FUS, ADCY9, FYCO1, LRRC8B, LNPK, FANCI, LRP1, ETFA, ANKRD17, HMGCS1, SERTAD3, AFP, ALDH1A1, MDFIC, POLR2A, VPS41
Column: peerj-09-11121-s005.xlsx-experimental_overall_genes-ensembl_gene_id; peerj-09-11121-s005.xlsx-experimental_overall_genes-hgnc_symbol
Caption: enrichment. The full list of enriched GO terms and KEGG pathways is presented in **Table S9**  Functional annotations of highly perturbing genes that were found by analysis from Real+ networks, in overall.Functional annotations of genes that were found to be highly perturbing in both tumor and normal tissues. miRNA:gene pairs in networks of breast cancer samples were constructed by using high-throughput experimental sources  Click here for additional data file

Paper: PMC7983860
